Source: Rummagene, which extracts columns of genes from supplementary tables. Genes are given as human symbols even where the study used another organism, and not in the table's order.

Genes (10): CD40 COL1A1 COL3A1 ITGA2 ITGA3 MMP13 TIMP3 TIMP4 TNC VEGFA
Column: 41598_2017_Article_2026.nxml--Gene
Caption: LTM increased (P < 0.0**5**)  Relative mRNA levels of the genes potentially associated with footpad dermatitis wound healing as measured by Area under the curve in broilers fed three supplemental trace mineral levels during d15 to 43 of ageNTMTIMP3TIMP4MMP13ITGA2ITGA3VEGFCD40IL-1βCOL1A1COL3A1CollagenTNC

Genes (11): CD40 COL1A1 COL3A1 ITGA2 ITGA3 MMP13 NTM TIMP3 TIMP4 TNC VEGFA
Column: 41598_2017_Article_2026.nxml--Item

Paper: PMC5432487
